Gene lists read by software from the paper's tables and supplementary files (Rummagene). Names were converted to human gene symbols, whatever the organism studied; row order is not kept.

Genes (516): AAK1 AASDH ABCA7 ABCC5 ABTB3 ACBD5 ACOX2 ADAM22 ADAM32 ADAM33 ADAMTS8 ADRA1D AFF1 AFF2 AGPAT1 AGPS AHCTF1 AIG1 AJAP1 ALDH2 ALKBH4 AMPD2 ANGPT4 ANKHD1-EIF4EBP3 ANKRD11 ANKRD23 ANKRD30A AOPEP APLP2 ARAP3 ARHGEF10 ARHGEF2 ARHGEF7 ARID5B ARMC5 ATAD3B ATM ATP1A1 ATP2A2 ATP2A3 ATP6AP2 ATXN2 AVL9 B3GNT3 BAIAP2 BCAS3 BCL11A BDKRB2 BECN1 BHMT BMPER BNIP3 BNIPL BTBD19 BTBD8 C10orf53 C1orf226 C8G C9 CA12 CABIN1 CACHD1 CACNA2D1 CALCOCO1 CASP8 CBR1 CCDC157 CCDC40 CCDC83 CCDC88B CD247 CD4 CD81 CDC20B CDX1 CEP120 CFAP263 CFAP418 CH25H CHCT1 CHD8 CHDH CHRNA10 CHTF8 CIT CIZ1 CLEC5A CMKLR1 CMTM1 CNOT3 CNTN1 COBL COG4 COL23A1 CP CPLX1 CRBN CRHR1 CRHR2 CRISPLD2 CRK CRPPA CRYBB2 CRYBB3 CRYBG3 CSNK1G2 CSNK2B CSRP1 CSTPP1 CTNNBIP1 CXXC1 CYB5R2 CYP11A1 CYP2C9 CYP4F3 CYTH1 CYTH2 DAB1 DAPK3 DAXX DAZAP1 DCDC2 DCLK2 DDC DDX54 DEAF1 DENND1B DEPDC1 DIS3L2 DLG2 DNAH12 DNAJB5 DNAJC3 DNM3 DOCK2 DPEP2 DPYSL5 DSC3 DST DUSP7 DVL3 EDEM1 EEIG2 EIF2B3 EIF3D EIF4E EIF4EBP2 ELAVL3 ELK4 EPHB1 ERBB3 ERCC2 ETNK2 ETS1 EXOC3 FAIM2 FAM185A FAM9C FANCC FBLN7 FBXL6 FBXO24 FILIP1 FKBP9 FOXF1 FRMD4A GABRQ GAP43 GBP6 GGA1 GIT1 GMIP GNA11 GNB3 GON4L GPR162 GPX6 GRK6 GSN GSTT1 GUCA2A HBP1 HERC3 HGS HIF1A HMBOX1 HMOX2 HNF1B HOXB3 HSPA2 HYI HYLS1 IER3 IGFL1 IGLON5 IGSF8 INS INTS4 INTU ISYNA1 ITGA3 ITGAX ITPKB KANK4 KATNB1 KCNH2 KCNJ13 KCNS3 KCNT1 KCTD10 KIAA1217 KIF16B KIF23 KIF3C KIF5B KLF6 KLHL15 KLHL35 KLK7 KRT13 KRT9 LGALS2 LGI3 LIPF LMF2 LPIN1 LRRC7 LRRFIP1 LTBP1 LUZP1 LUZP2 LYRM4 LZTFL1 MACROD1 MAGI3 MANBAL MAP6 MAPK8IP3 MAPK9 MARVELD3 MAST1 MAST3 MATN2 MCM10 MCM7 MGAT1 MGRN1 MIA2 MLXIP MMACHC MON1A MPZL1 MRGPRF MRPL39 MRPS5 MRTFA MSL1 MTFR1 MTMR12 MTNR1B MTSS2 MUC12 MYCBP2 MYO3B MYO9B MYOCD N4BP2L1 NAALADL2 NACC2 NCAPH2 NCLN NCOA2 NCOA4 NDE1 NEDD9 NGF NLRC5 NLRP1 NMUR2 NOL10 NOS1 NOS2 NRXN1 NRXN2 NSUN5 NT5E NTAQ1 NXF1 OR2C3 OSBPL1A OSBPL2 OSR2 OXR1 P2RX5 P4HA3 PABIR3 PAPOLA PARP3 PBX1 PCDHA6 PCDHGA5 PCNX2 PCSK6 PCYT1B PDE11A PDE1A PDE4D PDE4DIP PDLIM1 PDPK1 PDS5A PDSS2 PEX7 PFN1 PGAP1 PGAP6 PHLDA1 PIK3R5 PIKFYVE PKD1 PKD1L2 PKHD1 PLCB1 PLCH1 PLCXD3 PLEKHG6 PLXNA4 PMEPA1 PNCK POFUT3 POLG POLM PPARD PPP1R12B PRKAR1A PRKG1 PRR19 PRR5-ARHGAP8 PRTFDC1 PSD4 PSEN1 PSENEN PSMD11 PSMD2 PSMD8 PSMG4 PTGDS PTP4A1 PTPN11 PTPN14 PTPN18 PYGB PYGM RAB37 RABIF RASGRP2 RASSF2 RASSF4 RBBP9 RBM33 RBM47 RD3 RDM1 RDX REG4 RGL2 RHBDD3 RHOB RHOJ RHOT1 RHOT2 RIGI RIN2 RIN3 RNF130 RNF166 RXRG S100B SAP25 SASH3 SCAP SCARB1 SCNN1B SCYL3 SDHA SEBOX SEH1L SEL1L SEPTIN8 SEPTIN9 SERPINA12 SERPINB8 SF1 SFMBT2 SH3BGRL3 SH3BP2 SH3PXD2A SHE SHQ1 SIN3B SKI SKP2 SLC19A1 SLC20A2 SLC22A23 SLC24A3 SLC2A5 SLC30A2 SLC35E1 SLC37A2 SLC39A10 SLC44A2 SLC45A4 SLC5A6 SMAD7 SMAGP SNX29 SP2 SPATA21 SPC25 SPEF1 SPIRE1 SSBP2 SSU72 STAG1 STIM1 STIP1 STK32C SYCE1L SYNRG TAOK3 TAS1R2 TCF25 TDRD9 TFIP11 TG TGFB1 THAP7 THAP9 THNSL2 THRAP3 TIAM2 TIPIN TIRAP TMC8 TMEM132D TMEM150A TMEM164 TMEM175 TMEM185A TMEM214 TMEM52 TMOD3 TMX4 TNPO3 TPD52L3 TPM3 TRA2A TRERF1 TRIM26 TRIM72 TRIO TROAP TRPM3 TSC2 TSHR TSPAN14 TSPAN32 TSSK2 TSSK6 TTYH2 TUBA4A TUBGCP3 TUFM TXNRD1 TYK2 UBE2J1 UBE2L3 UBN1 UBQLN1 UBR2 UNC13D UPF2 USP19 VAC14 VGLL3 VGLL4 VIT VPS41 WDR6 WDR64 WDR82 WDTC1 WFDC1 WIPF1 WIPI2 WNT3 YJEFN3 YWHAZ ZC3H3 ZCCHC13 ZDHHC19 ZFP36L2 ZNF185 ZNF2 ZNF225 ZNF236 ZNF280A ZNF530 ZNF551 ZNF746 ZNF808 ZP3 ZRSR2 ZSWIM6 ZZEF1
Column: Data_Sheet_1.xlsx-Sup_Table_1-Gene_symbol
Caption: al., 2008. Finally, a principle component analysis (PCA) of these data was performed (see **Supplementary Figure 1**)  Click here for additional data file

Genes (25): AJAP1 ATXN2 BTBD19 CHRNA10 CRHR1 EEIG2 EXOC3 IER3 MTMR12 NMUR2 NOS2 NRXN2 PBX1 PCDHA6 PCSK6 PLCB1 RHOJ RIN3 SCYL3 SEL1L SSU72 TSPAN14 VGLL3 YJEFN3 ZNF185
Column: Data_Sheet_1.xlsx-Sup_Table_2-Gene_symbol
Caption: al., 2008. Finally, a principle component analysis (PCA) of these data was performed (see **Supplementary Figure 1**)  Click here for additional data file

Genes (22): AGPAT1 ATP2A2 CD4 CNTN1 GNB3 INS KIF5B PDE1A PDPK1 PIK3R5 PRKAR1A PRKG1 PSENEN PSMD2 RASGRP2 RHOB SEH1L SLC39A10 SLC44A2 TGFB1 TIAM2 TRIO
Column: Data_Sheet_1.xlsx-Sup_Table_6-Genes_in_overlap
Caption: al., 2008. Finally, a principle component analysis (PCA) of these data was performed (see **Supplementary Figure 1**)  Click here for additional data file

Genes (26): ATP2A3 CD247 CRK DUSP7 GNB3 KIF23 KIF5B LPIN1 PDE11A PDE1A PDPK1 PIK3R5 PLCB1 PRKG1 PSEN1 PSENEN PSMD8 SEH1L SLC30A2 SLC39A10 SMAD7 STIM1 TIAM2 TRIO TSC2 YWHAZ
Column: Data_Sheet_1.xlsx-Sup_Table_6-Unnamed_10
Caption: al., 2008. Finally, a principle component analysis (PCA) of these data was performed (see **Supplementary Figure 1**)  Click here for additional data file

Genes (32): ARHGEF2 ATP2A2 CP CRK DOCK2 EXOC3 GNA11 GNB3 INS KIF3C NGF PCYT1B PDE11A PDE1A PDE4D PDPK1 PIK3R5 PLCB1 PMEPA1 PRKG1 PSEN1 PSMD11 PSMD2 RASGRP2 RHOB S100B SEL1L SLC30A2 SLC44A2 STIM1 TRIO TSC2
Column: Data_Sheet_1.xlsx-Sup_Table_6-Unnamed_11
Caption: al., 2008. Finally, a principle component analysis (PCA) of these data was performed (see **Supplementary Figure 1**)  Click here for additional data file

Genes (31): AGPAT1 ARHGEF2 ATM ATP2A3 CASP8 CNTN1 CP CRK DAPK3 EDEM1 GNA11 GNB3 ITGA3 LPIN1 MCM7 NGF NOS1 PDE11A PDE4D PLCB1 PRKAR1A PSENEN PSMD8 RASGRP2 S100B SEH1L SKP2 SLC44A2 STIM1 TRIO TSC2
Column: Data_Sheet_1.xlsx-Sup_Table_6-Unnamed_12
Caption: al., 2008. Finally, a principle component analysis (PCA) of these data was performed (see **Supplementary Figure 1**)  Click here for additional data file

Genes (30): ATP2A2 CD4 CRHR2 DNAJC3 EIF4E ETNK2 GNA11 INS ITGAX LPIN1 MCM10 MCM7 MYO9B NOS2 PCYT1B PDE1A PDPK1 PRKAR1A PSEN1 PSMD11 RASGRP2 RHOB RIGI SEH1L SEL1L SLC2A5 TGFB1 TRIO TSC2 YWHAZ
Column: Data_Sheet_1.xlsx-Sup_Table_6-Unnamed_13
Caption: al., 2008. Finally, a principle component analysis (PCA) of these data was performed (see **Supplementary Figure 1**)  Click here for additional data file

Genes (26): ADRA1D ATP2A3 CD247 CNTN1 CRK CXXC1 DUSP7 ERBB3 ETNK2 GMIP INS KCNS3 MCM10 MCM7 NGF NLRC5 PCYT1B PFN1 RHOB SKP2 SLC2A5 SLC44A2 STIM1 TIAM2 TSHR YWHAZ
Column: Data_Sheet_1.xlsx-Sup_Table_6-Unnamed_14
Caption: al., 2008. Finally, a principle component analysis (PCA) of these data was performed (see **Supplementary Figure 1**)  Click here for additional data file

Genes (19): CRK DOCK2 ETNK2 GNB3 HIF1A KCNS3 KIF23 MAPK9 MCM10 NCOA2 NMUR2 PDE11A PIKFYVE RHOB RHOT1 SLC39A10 SLC5A6 TRIO TSC2
Column: Data_Sheet_1.xlsx-Sup_Table_6-Unnamed_15
Caption: al., 2008. Finally, a principle component analysis (PCA) of these data was performed (see **Supplementary Figure 1**)  Click here for additional data file

Genes (16): ARHGEF2 BDKRB2 DUSP7 ERCC2 KIF5B NOS1 PCSK6 PIKFYVE PLCB1 PRR5-ARHGAP8 SLC24A3 SLC30A2 STAG1 TIRAP TUBA4A VAC14
Column: Data_Sheet_1.xlsx-Sup_Table_6-Unnamed_16
Caption: al., 2008. Finally, a principle component analysis (PCA) of these data was performed (see **Supplementary Figure 1**)  Click here for additional data file

Genes (13): AHCTF1 C8G CP CSNK1G2 CSNK2B GNA11 KIF3C NOS2 PDPK1 PRKAR1A RHOJ SLC20A2 VAC14
Column: Data_Sheet_1.xlsx-Sup_Table_6-Unnamed_17
Caption: al., 2008. Finally, a principle component analysis (PCA) of these data was performed (see **Supplementary Figure 1**)  Click here for additional data file

Genes (12): ARAP3 C9 CSNK1G2 PIK3R5 PSENEN PSMD2 RDX RHOB SLC2A5 SPC25 TGFB1 TSC2
Column: Data_Sheet_1.xlsx-Sup_Table_6-Unnamed_18
Caption: al., 2008. Finally, a principle component analysis (PCA) of these data was performed (see **Supplementary Figure 1**)  Click here for additional data file

Genes (13): ADRA1D DUSP7 NCOA2 NLRP1 PDE1A PFN1 PSEN1 PSMD8 RHOT2 SLC5A6 STIP1 TIAM2 TUBA4A
Column: Data_Sheet_1.xlsx-Sup_Table_6-Unnamed_19
Caption: al., 2008. Finally, a principle component analysis (PCA) of these data was performed (see **Supplementary Figure 1**)  Click here for additional data file

Genes (10): ARHGEF2 CYP11A1 DPYSL5 GNB3 NGF PSMD11 PSMD2 RASGRP2 SKP2 SLC24A3
Column: Data_Sheet_1.xlsx-Sup_Table_6-Unnamed_20
Caption: al., 2008. Finally, a principle component analysis (PCA) of these data was performed (see **Supplementary Figure 1**)  Click here for additional data file

Genes (10): ADRA1D ATP2A2 HNF1B PCSK6 PDE1A PSMD8 SKP2 SLC20A2 TUBGCP3 TXNRD1
Column: Data_Sheet_1.xlsx-Sup_Table_6-Unnamed_21
Caption: al., 2008. Finally, a principle component analysis (PCA) of these data was performed (see **Supplementary Figure 1**)  Click here for additional data file

Genes (8): ATM ATP1A1 ATP2A3 CD4 NMUR2 PDE11A PSMD11 SIN3B
Column: Data_Sheet_1.xlsx-Sup_Table_6-Unnamed_22
Caption: al., 2008. Finally, a principle component analysis (PCA) of these data was performed (see **Supplementary Figure 1**)  Click here for additional data file

Genes (8): ABCC5 ACOX2 BDKRB2 CD247 HSPA2 NMUR2 PDE11A SKP2
Column: Data_Sheet_1.xlsx-Sup_Table_6-Unnamed_23
Caption: al., 2008. Finally, a principle component analysis (PCA) of these data was performed (see **Supplementary Figure 1**)  Click here for additional data file

Genes (7): ABCA7 BDKRB2 CD4 CH25H NOS1 PDE4D UBR2
Column: Data_Sheet_1.xlsx-Sup_Table_6-Unnamed_24
Caption: al., 2008. Finally, a principle component analysis (PCA) of these data was performed (see **Supplementary Figure 1**)  Click here for additional data file

Genes (7): AGPS CD247 CRHR2 HMOX2 NOS2 PDE4D UBE2J1
Column: Data_Sheet_1.xlsx-Sup_Table_6-Unnamed_25
Caption: al., 2008. Finally, a principle component analysis (PCA) of these data was performed (see **Supplementary Figure 1**)  Click here for additional data file

Genes (6): CRHR2 PRKAR1A SCARB1 TSHR UBE2L3 UBR2
Column: Data_Sheet_1.xlsx-Sup_Table_6-Unnamed_26
Caption: al., 2008. Finally, a principle component analysis (PCA) of these data was performed (see **Supplementary Figure 1**)  Click here for additional data file

Genes (5): MTNR1B OSBPL1A PIK3R5 TSHR UBE2J1
Column: Data_Sheet_1.xlsx-Sup_Table_6-Unnamed_27
Caption: al., 2008. Finally, a principle component analysis (PCA) of these data was performed (see **Supplementary Figure 1**)  Click here for additional data file

Genes (5): CD81 MTNR1B OR2C3 TUBA4A UBE2L3
Column: Data_Sheet_1.xlsx-Sup_Table_6-Unnamed_28
Caption: al., 2008. Finally, a principle component analysis (PCA) of these data was performed (see **Supplementary Figure 1**)  Click here for additional data file

Genes (15): ATXN2 CRK EEIG2 EGFR ELAVL1 EXOC3 IER3 MAPK1 NOS2 PBX1 PCDHA6 PLCB1 RIN3 SEL1L TSPAN14
Column: Data_Sheet_1.xlsx-Sup_Table_7-Gene_symbol
Caption: al., 2008. Finally, a principle component analysis (PCA) of these data was performed (see **Supplementary Figure 1**)  Click here for additional data file

Genes (235): AAK1 ADAM22 ADRA1D AFF2 AGPAT1 AHCTF1 ALDH2 ALKBH4 AMPD2 ANKHD1-EIF4EBP3 ANKRD11 APLP2 APP ARHGEF10 ARHGEF2 ARHGEF7 ATAD3B ATM ATP1A1 ATP2A2 ATP2A3 BAIAP2 BCL11A BDKRB2 BECN1 BNIP3 BTBD8 C9 CA12 CALCOCO1 CASP8 CBR1 CCDC40 CD4 CD81 CEP120 CFAP263 CFAP418 CHTF8 CIT CIZ1 COG4 CPLX1 CRHR2 CRK CSNK1G2 CSNK2B CSRP1 CTNNBIP1 CXXC1 CYP2C9 CYTH1 CYTH2 DAB1 DAPK3 DAXX DAZAP1 DCDC2 DDX54 DLG2 DNAJB5 DNAJC3 DNM3 DVL3 EDEM1 EIF3D EIF4E EIF4EBP2 ELAVL3 ERBB3 ERCC2 ETS1 EXOC3 FILIP1 GGA1 GIT1 GNA11 GON4L GRK6 GSN HBP1 HERC3 HGS HIF1A HMBOX1 HMOX2 HSPA2 HYLS1 IER3 IGSF8 INS INTS4 ITGA3 KCNH2 KCTD10 KIF16B KIF23 KIF5B KLF6 KLHL35 KLK7 KRT13 KRT9 LGALS2 LTBP1 MANBAL MAST1 MATN2 MCM10 MCM7 MGAT1 MPZL1 MRPS5 MYCBP2 NAALADL2 NCOA2 NEDD9 NLRC5 NOL10 NOS1 NOS2 NRF1 NTAQ1 NXF1 P4HA3 PARP3 PBX1 PCDHA6 PCYT1B PDE1A PDE4D PDE4DIP PDPK1 PDS5A PDSS2 PFN1 PGAP1 PHLDA1 PIK3R5 PIKFYVE PKD1 PLCB1 PPARD PPP1R12B PRKAR1A PRKG1 PSEN1 PSENEN PSMD11 PSMD2 PSMD8 PTP4A1 PTPN11 PTPN14 PYGM RABIF RASGRP2 RASSF2 RD3 RDM1 RHOB RHOT2 RIGI RIN3 RNF130 RXRG SAP25 SASH3 SCAP SCARB1 SDHA SEH1L SEL1L SEPTIN8 SEPTIN9 SF1 SFMBT2 SH3BGRL3 SHQ1 SIN3B SKI SKP2 SLC44A2 SMAD7 SP2 SPC25 STAG1 STIM1 STIP1 SYNRG TAOK3 TCF25 TFIP11 TGFB1 THAP7 THRAP3 TIPIN TIRAP TMEM175 TMEM52 TMX4 TNPO3 TPD52L3 TPM3 TRA2A TRIO TSC2 TSHR TSPAN14 TSSK2 TSSK6 TUBA4A TUFM TXNRD1 TYK2 UBE2J1 UBE2L3 UBQLN1 UBR2 UPF2 USP19 VAC14 VPS41 WDR82 WDTC1 WIPI2 YWHAZ ZC3H3 ZNF185 ZNF2 ZNF551 ZNF746 ZNF808 ZP3 ZRSR2
Column: Data_Sheet_1.xlsx-Sup_Table_8-Gene_symbol
Caption: al., 2008. Finally, a principle component analysis (PCA) of these data was performed (see **Supplementary Figure 1**)  Click here for additional data file

Genes (56): AAK1 ALDH2 BAIAP2 BCL11A CALCOCO1 CASP8 CCDC40 CRHR2 CSRP1 DAB1 DCDC2 DDX54 ETS1 EXOC3 FILIP1 GGA1 GSN HMBOX1 HMOX2 HSPA2 IER3 INS KLF6 KLK7 LGALS2 MAST1 MCM10 MCM7 NAALADL2 NEDD9 PCYT1B PDE1A PDE4D PDPK1 PDSS2 PHLDA1 PIK3R5 PSEN1 PSMD11 PTP4A1 RASGRP2 RD3 SASH3 SEPTIN9 SH3BGRL3 SP2 STIP1 TGFB1 TIPIN TIRAP TPD52L3 TSSK2 TSSK6 UBQLN1 VAC14 VPS41
Column: Data_Sheet_1.xlsx-Sup_Table_9-APP_interaction_partners
Caption: al., 2008. Finally, a principle component analysis (PCA) of these data was performed (see **Supplementary Figure 1**)  Click here for additional data file

Genes (56): AGPAT1 ALKBH4 ARHGEF10 ATAD3B ATM BNIP3 CBR1 CEP120 CFAP418 CHTF8 CIZ1 CRK CSNK2B CTNNBIP1 CXXC1 CYTH1 CYTH2 DAZAP1 DNAJC3 DNM3 ERCC2 GIT1 GON4L HBP1 HYLS1 KIF16B KIF5B KLHL35 MGAT1 MYCBP2 PFN1 PGAP1 PKD1 PSENEN RABIF RDM1 RNF130 SCAP SDHA SEH1L SFMBT2 SIN3B SLC44A2 STAG1 TAOK3 TCF25 TMEM52 TMX4 TRIO TSPAN14 UPF2 WDTC1 WIPI2 ZC3H3 ZNF551 ZP3
Column: Data_Sheet_1.xlsx-Sup_Table_9-NRF1_interaction_partners
Caption: al., 2008. Finally, a principle component analysis (PCA) of these data was performed (see **Supplementary Figure 1**)  Click here for additional data file

Genes (10): CSNK1G2 EIF4E HGS PARP3 PIKFYVE THAP7 TMEM175 YWHAZ ZNF2 ZRSR2
Column: Data_Sheet_1.xlsx-Sup_Table_9-Interaction_partners_with_both_APP_and_NRF1
Caption: al., 2008. Finally, a principle component analysis (PCA) of these data was performed (see **Supplementary Figure 1**)  Click here for additional data file

Genes (111): ADAM22 ADRA1D AFF2 AHCTF1 AMPD2 ANKHD1-EIF4EBP3 ANKRD11 APLP2 ARHGEF2 ARHGEF7 ATP1A1 ATP2A2 ATP2A3 BDKRB2 BECN1 BTBD8 C9 CA12 CD4 CD81 CFAP263 CIT COG4 CPLX1 CYP2C9 DAPK3 DAXX DLG2 DNAJB5 DVL3 EDEM1 EIF3D EIF4EBP2 ELAVL3 ERBB3 GNA11 GRK6 HERC3 HIF1A IGSF8 INTS4 ITGA3 KCNH2 KCTD10 KIF23 KRT13 KRT9 LTBP1 MANBAL MATN2 MPZL1 MRPS5 NCOA2 NLRC5 NOL10 NOS1 NOS2 NTAQ1 NXF1 P4HA3 PBX1 PCDHA6 PDE4DIP PDS5A PLCB1 PPARD PPP1R12B PRKAR1A PRKG1 PSMD2 PSMD8 PTPN11 PTPN14 PYGM RASSF2 RHOB RHOT2 RIGI RIN3 RXRG SAP25 SCARB1 SEL1L SEPTIN8 SF1 SHQ1 SKI SKP2 SMAD7 SPC25 STIM1 SYNRG TFIP11 THRAP3 TNPO3 TPM3 TRA2A TSC2 TSHR TUBA4A TUFM TXNRD1 TYK2 UBE2J1 UBE2L3 UBR2 USP19 WDR82 ZNF185 ZNF746 ZNF808
Column: Data_Sheet_1.xlsx-Sup_Table_9-Not_interacting_with_APP_or_NRF1
Caption: al., 2008. Finally, a principle component analysis (PCA) of these data was performed (see **Supplementary Figure 1**)  Click here for additional data file

Genes (27): ADRA1D ALDH2 ARHGEF7 ATM ATP2A2 BDKRB2 CRK CSNK2B DNM3 DVL3 GNA11 GSN ITGA3 KIF5B NOS1 NOS2 PDPK1 PFN1 PIK3R5 PSMD11 PSMD2 PTPN11 RHOB STIM1 TGFB1 TUBA4A YWHAZ
Column: Data_Sheet_1.xlsx-Sup_Table_10-Genes_in_overlap
Caption: al., 2008. Finally, a principle component analysis (PCA) of these data was performed (see **Supplementary Figure 1**)  Click here for additional data file

Genes (41): ARHGEF7 ATP2A2 ATP2A3 BAIAP2 CASP8 CRK CSNK2B CTNNBIP1 DNM3 DVL3 ERBB3 GIT1 GNA11 INS ITGA3 KIF5B NCOA2 NOS1 NOS2 PDPK1 PFN1 PIK3R5 PLCB1 PPP1R12B PRKAR1A PRKG1 PSEN1 PSMD11 PSMD2 PTPN11 RASGRP2 RHOB SEH1L SKP2 SLC44A2 STAG1 STIM1 TGFB1 TRIO TSPAN14 YWHAZ
Column: Data_Sheet_1.xlsx-Sup_Table_10-Unnamed_8
Caption: al., 2008. Finally, a principle component analysis (PCA) of these data was performed (see **Supplementary Figure 1**)  Click here for additional data file

Genes (40): AHCTF1 APLP2 ARHGEF2 ATP2A2 ATP2A3 CIT CRK CSNK2B DVL3 EXOC3 GIT1 GSN HIF1A INS ITGA3 KIF5B NOS1 NOS2 PCYT1B PDE1A PDPK1 PDS5A PIK3R5 PLCB1 PRKAR1A PRKG1 PSENEN PSMD11 PSMD2 PSMD8 PTPN11 RASGRP2 RHOB RXRG SEH1L SEL1L SLC44A2 TGFB1 TRIO YWHAZ
Column: Data_Sheet_1.xlsx-Sup_Table_10-Unnamed_9
Caption: al., 2008. Finally, a principle component analysis (PCA) of these data was performed (see **Supplementary Figure 1**)  Click here for additional data file

Genes (43): AGPAT1 AHCTF1 ARHGEF10 ARHGEF2 ARHGEF7 ATM ATP1A1 ATP2A3 BDKRB2 CSNK2B DNM3 DVL3 GRK6 HSPA2 KIF16B KIF5B MCM7 NOS2 P4HA3 PDE1A PDPK1 PFN1 PIK3R5 PLCB1 PPP1R12B PRKAR1A PRKG1 PSEN1 PSENEN PSMD11 PSMD2 PSMD8 PTPN11 RXRG SEH1L SEL1L SKP2 SLC44A2 SPC25 TGFB1 TPM3 TSC2 TUBA4A
Column: Data_Sheet_1.xlsx-Sup_Table_10-Unnamed_10
Caption: al., 2008. Finally, a principle component analysis (PCA) of these data was performed (see **Supplementary Figure 1**)  Click here for additional data file

Genes (51): AGPAT1 AHCTF1 ARHGEF10 ARHGEF7 ATM ATP1A1 ATP2A2 CASP8 CD4 COG4 CRK CSNK2B DAXX DNAJC3 EIF4E ERBB3 ETS1 GGA1 GIT1 GRK6 HGS HIF1A INS KIF16B MCM10 MCM7 NCOA2 NOS1 PCYT1B PFN1 PIK3R5 PIKFYVE PPARD PRKG1 PSEN1 PSMD11 PSMD2 PSMD8 RHOB RIGI SEH1L SKP2 SMAD7 SPC25 STAG1 STIM1 TGFB1 THRAP3 TIRAP TSC2 UBE2L3
Column: Data_Sheet_1.xlsx-Sup_Table_10-Unnamed_11
Caption: al., 2008. Finally, a principle component analysis (PCA) of these data was performed (see **Supplementary Figure 1**)  Click here for additional data file

Genes (43): ADRA1D ATM ATP2A2 ATP2A3 CASP8 CD4 CRK CSNK2B CYTH2 DLG2 DNM3 EIF4E GNA11 GSN HGS HSPA2 KCNH2 MCM10 MCM7 NCOA2 PDS5A PIKFYVE PLCB1 PPP1R12B PSEN1 PSENEN PSMD11 PSMD2 PSMD8 PTPN11 RHOB RHOT2 RIGI SEL1L SLC44A2 SPC25 STAG1 TAOK3 TGFB1 TRIO TXNRD1 UBE2L3 UBR2
Column: Data_Sheet_1.xlsx-Sup_Table_10-Unnamed_12
Caption: al., 2008. Finally, a principle component analysis (PCA) of these data was performed (see **Supplementary Figure 1**)  Click here for additional data file

Genes (37): ARHGEF7 ATM ATP2A3 BAIAP2 CD4 CSNK1G2 CYTH1 DAPK3 DLG2 DNAJC3 DVL3 ERBB3 ETS1 GIT1 GSN HGS HIF1A HSPA2 INS MCM10 PDS5A PIKFYVE PLCB1 PPP1R12B PRKAR1A PSEN1 PSENEN PSMD11 PSMD2 PSMD8 RASGRP2 SEH1L SIN3B TPM3 UBE2J1 UBR2 VAC14
Column: Data_Sheet_1.xlsx-Sup_Table_10-Unnamed_13
Caption: al., 2008. Finally, a principle component analysis (PCA) of these data was performed (see **Supplementary Figure 1**)  Click here for additional data file

Genes (34): AHCTF1 ALDH2 ARHGEF7 ATM BECN1 CASP8 CD4 CRK CSNK2B CTNNBIP1 DLG2 GNA11 GSN HGS HIF1A HSPA2 INS ITGA3 NSD2 PDE1A PPARD PRKG1 PSENEN PSMD11 PSMD2 PSMD8 PTPN11 PYGM RNF130 SDHA STAG1 TRIO TSPAN14 UBE2J1
Column: Data_Sheet_1.xlsx-Sup_Table_10-Unnamed_14
Caption: al., 2008. Finally, a principle component analysis (PCA) of these data was performed (see **Supplementary Figure 1**)  Click here for additional data file

Genes (28): ADRA1D BAIAP2 BECN1 CPLX1 CSNK1G2 CSNK2B HERC3 HMOX2 INS MCM7 PBX1 PDPK1 PDS5A PSMD11 PSMD2 PSMD8 RASGRP2 RNF130 SKP2 SMAD7 SPC25 STIM1 TGFB1 TIRAP TRIO TSC2 TXNRD1 TYK2
Column: Data_Sheet_1.xlsx-Sup_Table_10-Unnamed_15
Caption: al., 2008. Finally, a principle component analysis (PCA) of these data was performed (see **Supplementary Figure 1**)  Click here for additional data file

Genes (30): AGPAT1 APLP2 ARHGEF2 ATAD3B ATM CD4 CSNK2B ERCC2 HERC3 HGS HIF1A KCNH2 MCM10 NOS2 PDE1A PFN1 PLCB1 PPP1R12B PSEN1 PSMD11 PSMD2 PSMD8 RXRG SEL1L SKP2 SMAD7 STAG1 STIP1 TSC2 USP19
Column: Data_Sheet_1.xlsx-Sup_Table_10-Unnamed_16
Caption: al., 2008. Finally, a principle component analysis (PCA) of these data was performed (see **Supplementary Figure 1**)  Click here for additional data file

Genes (28): ARHGEF10 ARHGEF7 ATM BAIAP2 BECN1 CD4 COG4 CSNK2B CTNNBIP1 DNAJC3 DNM3 DVL3 ERBB3 ETS1 HIF1A INS NOS1 NSD2 PCYT1B PDS5A PIK3R5 PSENEN PSMD11 PSMD8 RIGI SEL1L SKP2 USP19
Column: Data_Sheet_1.xlsx-Sup_Table_10-Unnamed_17
Caption: al., 2008. Finally, a principle component analysis (PCA) of these data was performed (see **Supplementary Figure 1**)  Click here for additional data file

Genes (22): CRK CSNK2B CYTH2 DNAJC3 DNM3 ERBB3 GNA11 IER3 INS NCOA2 PIKFYVE PLCB1 PPARD PSEN1 PSENEN PSMD8 PTPN11 RIGI SKP2 STAG1 TSC2 TXNRD1
Column: Data_Sheet_1.xlsx-Sup_Table_10-Unnamed_18
Caption: al., 2008. Finally, a principle component analysis (PCA) of these data was performed (see **Supplementary Figure 1**)  Click here for additional data file

Genes (18): ADRA1D ATM CD4 CYTH1 DLG2 DNM3 DVL3 HIF1A MCM7 PRKG1 PSENEN SKP2 STIP1 TPM3 TSC2 TXNRD1 UBE2L3 VAC14
Column: Data_Sheet_1.xlsx-Sup_Table_10-Unnamed_19
Caption: al., 2008. Finally, a principle component analysis (PCA) of these data was performed (see **Supplementary Figure 1**)  Click here for additional data file

Genes (19): CIT CYP2C9 DAPK3 DNM3 ERBB3 ETS1 GGA1 GIT1 HGS HSPA2 INS MCM10 PDE4D PSEN1 SMAD7 STIM1 TIRAP TXNRD1 TYK2
Column: Data_Sheet_1.xlsx-Sup_Table_10-Unnamed_20
Caption: al., 2008. Finally, a principle component analysis (PCA) of these data was performed (see **Supplementary Figure 1**)  Click here for additional data file

Genes (18): ARHGEF7 ATP2A2 CD4 CD81 CRHR2 DAXX DLG2 EXOC3 HGS INS PDS5A PTPN14 SCAP SMAD7 STAG1 TXNRD1 UPF2 WIPI2
Column: Data_Sheet_1.xlsx-Sup_Table_10-Unnamed_21
Caption: al., 2008. Finally, a principle component analysis (PCA) of these data was performed (see **Supplementary Figure 1**)  Click here for additional data file

Genes (17): AAK1 ATP2A3 BDKRB2 CBR1 COG4 CSRP1 DAB1 DAXX MCM7 PHLDA1 PSEN1 PSENEN SEL1L SIN3B TIRAP TRIO TYK2
Column: Data_Sheet_1.xlsx-Sup_Table_10-Unnamed_22
Caption: al., 2008. Finally, a principle component analysis (PCA) of these data was performed (see **Supplementary Figure 1**)  Click here for additional data file

Genes (13): ARHGEF2 CD81 ERBB3 HIF1A MCM10 PBX1 PDE1A PPARD PTPN14 RIGI SIN3B TSHR UBQLN1
Column: Data_Sheet_1.xlsx-Sup_Table_10-Unnamed_23
Caption: al., 2008. Finally, a principle component analysis (PCA) of these data was performed (see **Supplementary Figure 1**)  Click here for additional data file

Genes (12): ARHGEF10 BECN1 DNAJC3 EIF4E ERCC2 GIT1 GRK6 PDS5A PPARD SCARB1 TGFB1 UBE2L3
Column: Data_Sheet_1.xlsx-Sup_Table_10-Unnamed_24
Caption: al., 2008. Finally, a principle component analysis (PCA) of these data was performed (see **Supplementary Figure 1**)  Click here for additional data file

Genes (10): APLP2 ERCC2 PHLDA1 RHOT2 RIN3 SEL1L SKI SLC44A2 UBR2 UPF2
Column: Data_Sheet_1.xlsx-Sup_Table_10-Unnamed_25
Caption: al., 2008. Finally, a principle component analysis (PCA) of these data was performed (see **Supplementary Figure 1**)  Click here for additional data file

Genes (8): CASP8 DAB1 NSD2 PIK3R5 RXRG SKI SMAD7 UBE2J1
Column: Data_Sheet_1.xlsx-Sup_Table_10-Unnamed_26
Caption: al., 2008. Finally, a principle component analysis (PCA) of these data was performed (see **Supplementary Figure 1**)  Click here for additional data file

Genes (7): GNA11 GSN RNF130 RXRG THRAP3 USP19 ZNF746
Column: Data_Sheet_1.xlsx-Sup_Table_10-Unnamed_27
Caption: al., 2008. Finally, a principle component analysis (PCA) of these data was performed (see **Supplementary Figure 1**)  Click here for additional data file

Genes (7): DAXX HERC3 KIF16B KRT9 TSPAN14 ZNF2 ZNF746
Column: Data_Sheet_1.xlsx-Sup_Table_10-Unnamed_28
Caption: al., 2008. Finally, a principle component analysis (PCA) of these data was performed (see **Supplementary Figure 1**)  Click here for additional data file

Genes (6): HMOX2 KRT13 PRKAR1A WDTC1 ZNF2 ZNF551
Column: Data_Sheet_1.xlsx-Sup_Table_10-Unnamed_29
Caption: al., 2008. Finally, a principle component analysis (PCA) of these data was performed (see **Supplementary Figure 1**)  Click here for additional data file

Genes (5): ADAM22 ATAD3B EDEM1 ITGA3 ZNF551
Column: Data_Sheet_1.xlsx-Sup_Table_10-Unnamed_30
Caption: al., 2008. Finally, a principle component analysis (PCA) of these data was performed (see **Supplementary Figure 1**)  Click here for additional data file

Genes (7): CASP8 GSN INS NSD2 PDPK1 PSENEN TGFB1
Column: Data_Sheet_1.xlsx-Sup_Table_11-Unnamed_8
Caption: al., 2008. Finally, a principle component analysis (PCA) of these data was performed (see **Supplementary Figure 1**)  Click here for additional data file

Genes (7): CASP8 ETS1 INS PDPK1 PFN1 PSEN1 TIRAP
Column: Data_Sheet_1.xlsx-Sup_Table_11-Unnamed_9
Caption: al., 2008. Finally, a principle component analysis (PCA) of these data was performed (see **Supplementary Figure 1**)  Click here for additional data file

Genes (69): ADAM33 AHR ASCC2 B3GAT2 CD4 CIDEB CLCC1 COL11A2 CYP2B6 FADS2 FAM20C FRAS1 GAL3ST1 GALNT17 GPHB5 GPR78 H1-0 HARBI1 HAUS6 HIGD2B HPS1 HSD11B1 HSPG2 IFRD2 IRAK2 ITPK1 JPH3 KCNMA1 KCNT2 KDM2B MANEA MARCHF2 MTHFD1L MXI1 NEDD4L NRXN1 NSUN4 NYX PAK1 PLVAP PRIMA1 PRR4 RADIL RGS12 RPH3A SGF29 SLC6A18 SMOC1 SOX13 SP9 SPATA1 TAL1 TANC1 TLR5 TMEM184A TRAPPC3 TRIM23 TSPAN10 VWA1 WDTC1 WTAP XKR4 XRCC5 YBX1 YJEFN3 ZBTB46 ZFHX3 ZNF213 ZSCAN12
Column: Data_Sheet_1.xlsx-Sup_Table_12-Permutation_no_1
Caption: al., 2008. Finally, a principle component analysis (PCA) of these data was performed (see **Supplementary Figure 1**)  Click here for additional data file

Paper: PMC7160301 (part 1 of 3)
